Source: Rummagene, which extracts columns of genes from supplementary tables. Genes are given as human symbols even where the study used another organism, and not in the table's order.

Genes (23): DIMT1, HNRNPUL2, FUS, MTPAP, SARS1, SF3B3, ENO3, RPL10A, PES1, ACTG2, BCLAF1, SLC25A6, S100A8, DHX29, DARS2, CCDC86, DRG1, PDIA3, DKC1, LARP1, MYBBP1A, STRAP, FAM120A
Column: 12964_2025_2280_MOESM2_ESM.pdf-6-0_030135

Paper: PMC12239510
